Paper: PMC8493477
Source: Rummagene, which extracts columns of genes from supplementary tables. Genes are given as human symbols even where the study used another organism, and not in the table's order.

Column: pgpm-14-1275.nxml--Gene
Caption: Lahu people and the other 11 populations from HapMap project, which are demonstrated in **Table 2**  Different VIP Variants Loci in the Lahu Compared with the 11 Populations After Bonferroni’s Multiple AdjustmentCHBMTHFRCYP2J2DPYDF5PTGS2PACERRLOC100286922UGT1A10SCN5ANR1I2MED12LP2RY1ADH1AADH1BADH1CHMGCRADRB2TPMTAHRABCB1CYP3A4KCNH2NAT2CYP2C19CYP2C9CYP2C8CYP2E1GSTP1ANKK1DRD2SLCO1B1VDRCYP1A2SULT1A1PRSS53VKORC1NQO1CYP4F2CYP2A6CYP2B6PTGISSLC19A1COMTCYP2D6Different SNPs
Genes (42): ABCB1, ADH1A, ADH1B, ADH1C, ADRB2, AHR, ANKK1, COMT, CYP1A2, CYP2A6, CYP2B6, CYP2C19, CYP2C8, CYP2C9, CYP2D6, CYP2E1, CYP2J2, CYP3A4, CYP4F2, DPYD, DRD2, F5, GSTP1, HMGCR, KCNH2, MED12L, MTHFR, NAT2, NQO1, NR1I2, P2RY1, PRSS53, PTGIS, PTGS2, SCN5A, SLC19A1, SLCO1B1, SULT1A1, TPMT, UGT1A10, VDR, VKORC1
